Source: Rummagene, which extracts columns of genes from supplementary tables. Genes are given as human symbols even where the study used another organism, and not in the table's order.

Genes (602): ABCC1, ABCD1, ABI1, ABRAXAS1, ABTB2, ACOT9, ACSL1, ADAM17, ADAP2, ADAR, ADCY7, ADM, ADPRS, AFF1, AGPAT3, AGRN, AIDA, AIM2, AKAP7, AKNA, ANKFY1, ANKIB1, ANTXR2, ANXA1, APPL1, ARHGAP12, ARHGAP15, ARHGAP17, ARHGAP25, ARHGAP27, ARHGEF3, ARL5A, ARL5B, ARL6IP6, ASCC3, ATF3, ATP13A1, ATP13A2, ATP6V1D, ATP6V1H, ATXN7L1, AZI2, B2M, B3GNT2, B4GALT5, BAG1, BARD1, BAZ1A, BAZ2A, BBX, BET1, BLOC1S3, BLVRA, BLZF1, BMPR2, BRCA2, BSCL2, BST2, C1GALT1, C1GALT1C1, C2CD2L, C3AR1, CALHM6, CAMK2D, CAMKK2, CAPN2, CAPZA2, CASP1, CASP3, CASP4, CASP7, CASP8, CAST, CCDC6, CCL2, CCL3, CCL5, CCNJ, CCNL1, CCNYL1, CCR1, CCRL2, CD163, CD164, CD274, CD2AP, CD38, CD47, CD68, CD69, CD83, CD86, CDC25B, CDC73, CFLAR, CHIC1, CHML, CHMP5, CIRSR, CISD2, CITED2, CKAP4, CLIC4, CMKLR1, CMPK2, CNP, COASY, CPEB2, CRLF3, CSF1, CSRNP1, CSRNP2, CTSO, CTSS, CUL1, CUL4B, CXCL16, CXCL9, CYBB, CYLD, CYTIP, DAPP1, DAXX, DCK, DCLRE1C, DCP1A, DCP2, DDX3X, DECR1, DEK, DENND1B, DENND3, DENND5A, DERL1, DHX58, DIPK1A, DMXL1, DNAJA1, DNAJB4, DOCK5, DOCK7, DOCK8, DPP4, DPY19L1, DRAM1, DTX3L, DUSP5, ECE1, EFR3A, EHD4, EIF2AK2, EIF4E3, ELF1, ELMO2, ENDOD1, ENTPD5, EPSTI1, ERP44, ETV6, EXOC6, EXOSC9, EXTL3, FAABTP, FAM111A, FAM168A, FAS, FBXO39, FBXO6, FBXO7, FCHSD2, FEM1C, FGD2, FGL2, FLI1, FMR1, FNBP4, FNDC3A, FOXN2, FPR3, FUT4, FYB1, FYTTD1, GADD45B, GBP1, GBP2, GBP3, GBP4, GBP5, GBP6, GCA, GCC2, GCH1, GCLC, GCNT1, GIMAP8, GLRX, GLUL, GNA13, GNB4, GPBP1, GPD2, GPR141, GPR155, GPR171, GPR82, GRAMD1B, GRAMD2B, GRK5, GSDMD, GSTO1, GTF2B, GTPBP1, GTPBP2, H3-3B, HACD4, HBP1, HEG1, HELB, HERPUD2, HIRA, HIVEP2, HK2, HPSE, HSH2D, IFI35, IFI44, IFIH1, IFIT1, IFIT2, IFIT3, IFITM1, IFITM2, IFITM3, IKBKE, IL15, IL15RA, IL1RAP, IL1RN, IL4I1, INPP5D, INTS6L, IQGAP2, IRF1, IRF2, IRF7, IRF9, ISG15, ISOC1, ITGAL, ITGB7, ITM2B, ITPR1, ITPRIPL2, JADE2, JAK2, KARS1, KAT2B, KBTBD2, KIF13B, KIF23, KLF13, KLF6, KPNB1, KYNU, LAP3, LARP1, LCP2, LGALS3BP, LGALS8, LGALS9, LIMD1, LIPA, LMNB1, LNPEP, LPAR6, LPIN2, LRBA, LRRCC1, LRSAM1, LUZP1, LY6E, LY96, LYN, LYSMD2, LYST, MAP3K8, MARCKS, MAX, MBD5, MBNL1, MCL1, MCOLN2, MED25, MEF2A, MFN1, MGAT4A, MIA3, MIER1, MIER3, MITD1, MLKL, MLLT3, MORC3, MPP1, MSL3, MTM1, MTMR1, MUC1, MVP, MX1, MX2, MYCBP2, MYD88, MYOF, N4BP1, N4BP2L1, NADK, NAGK, NAMPT, NAPA, NBN, NCEH1, NCOA1, NCOA2, NCOA7, NEDD1, NFE2L3, NHLRC3, NIBAN1, NINJ1, NLK, NLRC5, NLRP3, NME7, NMI, NOD1, NOD2, NOTCH2, NRIP1, NSD3, NSUN3, NT5C2, NUB1, NUDCD1, NXF1, OAS2, OAS3, OGFR, OLFML3, OPTN, OTUD4, P2RY13, P2RY14, PARP11, PARP12, PARP14, PARP4, PARP8, PARP9, PATL1, PCGF5, PCMTD1, PDE4B, PDK3, PFKFB3, PGAP1, PGAP2, PGD, PHACTR2, PHACTR4, PHF11, PHYH, PIGB, PIK3AP1, PKN2, PLAC8, PLEKHA2, PLEKHO1, PLSCR1, PMAIP1, PML, PNPT1, POLA2, PPA1, PPM1K, PRKCD, PRKCE, PRKD2, PRKX, PSMA3, PSMA4, PSMB8, PSMB9, PSME1, PSME2, PTGER2, PTK2B, PTPA, PTPRA, PYHIN1, QSER1, RAB12, RAB24, RAB29, RAB3GAP1, RAB43, RAB8B, RABGAP1L, RABGGTA, RALB, RANBP2, RASA3, RASGEF1B, RASGRP3, RASSF3, RBBP6, RBCK1, RBM43, RELL1, RERE, RFC3, RGS1, RHBDF2, RHOU, RICTOR, RIGI, RIPK1, RIPK2, RIPK3, RNF114, RNF138, RNF144B, RNF149, RNF19A, RNF19B, RNF213, RNF34, RPS6KC1, RRAGC, RRBP1, RSAD2, RSBN1L, RTF1, RTP4, RUSC1, SAMD9L, SAMHD1, SAMSN1, SAP18, SASS6, SAT1, SAV1, SCAPER, SCARB2, SELL, SEMA4D, SERPINB9, SETDB2, SETX, SFT2D2, SGCB, SGMS1, SGPP1, SH3BP2, SIAE, SIDT2, SIGLEC1, SIPA1L2, SLAMF7, SLC15A4, SLC23A2, SLC25A22, SLC25A24, SLC25A28, SLC31A2, SLC41A2, SLC44A2, SLC71A1, SLC7A7, SLC8A1, SLFN5, SMARCA5, SMCHD1, SMG7, SNX2, SNX6, SOCS1, SOS1, SPATS2L, SPHK1, SPTLC2, SQOR, SRBD1, SRGAP2, SRGN, SSB, ST3GAL5, STAMBPL1, STAP1, STARD3, STARD5, STAT1, STAT2, STAT3, STK24, STK3, STK4, STOM, STX11, STX17, SUB1, SYNJ1, TAF1B, TANK, TAP1, TAPBP, TBK1, TDRD7, TENT2, TENT4B, TENT5A, TGFB1, TIA1, TICAM1, TINF2, TIPARP, TLE3, TLE4, TLK2, TLNRD1, TLR3, TMBIM1, TMCC3, TMEM123, TMEM126B, TMEM184B, TMEM219, TMEM51, TMEM62, TMEM63A, TMX1, TNF, TNFSF13B, TNFSF8, TNK2, TOPORS, TOR1AIP1, TOR1AIP2, TOR3A, TRA2A, TRAFD1, TRIM14, TRIM21, TRIM25, TRIM26, TRIM56, TRIP4, TRPC4AP, TSPAN14, TTC39B, TXNDC16, TXNIP, UBA6, UBE2E1, UBE2L6, UBE2S, UBE2Z, UBP1, UBXN2A, UNC93B1, USP15, USP18, USP25, USP28, USP33, USP42, USPL1, UTRN, UVRAG, VAV3, VCAN, VCPIP1, VEZF1, VPS54, VRK2, WARS1, WDFY1, WIPF1, WSB1, XAF1, XIAP, XRN1, XRN2, YEATS2, YME1L1, ZBP1, ZC3HAV1, ZCCHC2, ZFP36, ZFYVE26, ZNFX1, ZUP1
Column: mmc4.xlsx-Sheet1-Table_S4_Presence_of_up-regulated_ISGs_in_SRAS-CoV-2_and_other_virus_infections
Caption: 3 A. Eighty-three ISGs were significantly elevated in SARS2, suggesting the robust IFN response (**Table S4**)  Table S4. ISGs in SARS-CoV-2 and Other Viral Infections, Related to Figure 3ISGs identified in viral infections were assigned to five previously established functional clusters, including RNA processing (C1 and C2), IFN regulation/antiviral function (C3), metabolic regulation (C4), and inflammation regulation (C5)

Genes (79): ADM, AIDA, ANXA1, ARHGAP12, ARL5B, ASCC3, B4GALT5, BAG1, BET1, C1GALT1, C3AR1, CAPZA2, CASP4, CCL2, CCL3, CCR1, CCRL2, CD2AP, CHMP5, CIRSR, CSRNP1, DAPP1, DENND1B, EIF4E3, ELF1, EPSTI1, FGL2, FMR1, FOXN2, FPR3, GADD45B, GCH1, GPD2, HBP1, IFIH1, IFIT1, IFIT2, IFIT3, IFITM1, IFITM2, IFITM3, IL1RN, IRF2, IRF7, ISG15, KLF6, LYN, LYSMD2, MARCKS, NAMPT, NBN, NINJ1, NME7, NMI, OPTN, P2RY14, PCGF5, PHACTR2, PHACTR4, PLSCR1, PMAIP1, PSMB8, RGS1, RNF138, RNF19B, RSAD2, RSBN1L, SAMSN1, SAT1, SELL, SLAMF7, SMCHD1, SSB, STAT1, TANK, TMEM123, TMX1, TNFSF13B, ZFP36
Column: mmc4.xlsx-Sheet1-Unnamed_2

Genes (40): ADAP2, BLVRA, BST2, CMPK2, CNP, EIF2AK2, EPSTI1, GBP1, IFI44, IFIT1, IFIT3, IRF7, ISG15, LGALS3BP, LGALS9, LY6E, MX1, MX2, MYOF, OAS2, OAS3, PARP12, PARP14, PARP9, PHF11, PLSCR1, RNF213, RSAD2, RTP4, SIDT2, SIGLEC1, SPATS2L, STAT1, STAT2, TENT5A, USP18, UTRN, VPS54, VRK2, XAF1
Column: mmc4.xlsx-Sheet1-Unnamed_5

Genes (21): EIF2AK2, IFI35, IFI44, IFIT1, IFIT2, IFIT3, IFITM3, IRF7, ISG15, LY6E, MX1, MX2, OAS2, OAS3, RIGI, RSAD2, SAT1, SIGLEC1, TENT5A, USP18, XAF1
Column: mmc4.xlsx-Sheet1-Unnamed_6

Genes (34): CASP3, CASP7, CD38, CXCL9, EPSTI1, FBXO6, GBP1, GBP2, GBP4, GBP5, GCH1, IFI35, IFIT3, ISG15, LAP3, LGALS3BP, LMNB1, LY6E, MCOLN2, PARP9, POLA2, PSMA3, PSMA4, PSMB8, PSMB9, PSME2, PYHIN1, RFC3, RTP4, SLAMF7, STAT1, TAP1, UBE2L6, WARS1
Column: mmc4.xlsx-Sheet1-Unnamed_7

Genes (22): ADAR, C3AR1, DEK, FGL2, GBP1, GBP2, GCH1, H3-3B, IFITM1, MX2, MYD88, PARP12, PIK3AP1, PLSCR1, PSMB9, SAMD9L, SAMHD1, SIDT2, SPTLC2, SQOR, WSB1, XRN1
Column: mmc4.xlsx-Sheet1-Unnamed_8

Genes (1747): AACS, AAK1, ABCA1, ABCA7, ABCC3, ABCC5, ABCC8, ABCD3, ABCD4, ABCG1, ABHD17B, ABHD17C, ABITRAM, ABL2, ABLIM1, ABR, ACACB, ACADVL, ACIN1, ACO1, ACOT13, ACP1, ACP5, ACP6, ACSF3, ADA2, ADAMTS9, ADAMTSL4, ADCY5, ADCY6, ADCY7, ADD3, ADH6, ADM, ADM2, ADPGK, ADSS2, AFF2, AGAP2, AGBL3, AGPAT4, AGR2, AGR3, AGRN, AHNAK, AIDA, AKAP11, AKAP13, AKIRIN2, AKR1B1, AKT2, ALCAM, ALDH2, ALK, ALOX5, ALPK3, ALPL, ALS2CL, ANAPC1, ANAPC13, ANAPC5, ANK2, ANKRD1, ANKRD44, ANKRD54, ANO2, ANPEP, ANXA1, AOC3, AP2A1, AP2A2, AP3B2, APAF1, APBB1IP, APEH, APOBEC4, APOC1, APRT, AQP5, AQP9, ARAP1, ARAP3, AREG, ARF4, ARF6, ARFGAP3, ARFGEF3, ARHGAP12, ARHGAP18, ARHGAP31, ARHGEF1, ARHGEF10L, ARHGEF28, ARHGEF7, ARID1A, ARID1B, ARID2, ARID5B, ARK2C, ARL4A, ARL5B, ARL6, ARL8B, ARLN, ARMC8, ARMCX4, ARMH3, ARPC1A, ARPP19, ARRB1, ARV1, ASB7, ASCC3, ASH1L, ATF2, ATG3, ATG7, ATMIN, ATOX1, ATP10A, ATP10D, ATP11A, ATP2B2, ATP2B4, ATP5F1D, ATP5ME, ATP5PB, ATP5PF, ATP6V0A1, ATP9B, ATR, AURKAIP1, AVPI1, AXL, B4GALT1, B4GALT5, BACE1, BACE2, BAG1, BASP1, BAZ2A, BCAM, BCCIP, BCL10, BCL11A, BCL2A1, BCL3, BEND5, BET1, BHLHE40, BHMT2, BICD2, BLOC1S6, BLTP2, BMP1, BNIP3L, BORCS7, BPGM, BPIFA2, BPIFB1, BRAP, BRCA1, BRI3, BSDC1, BSG, BSN, BSPRY, BTBD19, BTD, BUB1B, C12orf57, C1GALT1, C1QB, C1QBP, C1orf116, C1orf53, C2CD2, C2CD2L, C3AR1, C5orf24, C6orf62, C8B, CA6, CABIN1, CACNA1A, CACNA1B, CACNA1D, CACNA1E, CACNA1I, CACNA2D2, CACNB1, CACNB3, CAD, CAMLG, CAMSAP1, CAPS, CAPZA1, CAPZA2, CARD16, CARS2, CASP4, CASP5, CATSPERG, CAV2, CCDC160, CCDC186, CCDC57, CCDC66, CCDC71L, CCDC88A, CCDC88B, CCDC88C, CCL2, CCL20, CCL3, CCL3L1, CCL4, CCL4L1, CCL7, CCL8, CCNG1, CCNL2, CCNO, CCR1, CCRL2, CD163, CD1C, CD24, CD276, CD2AP, CD33, CD4, CD47, CD52, CD6, CD82, CD84, CDC20B, CDCP1, CDH23, CDK5RAP2, CDKN2B, CDKN2D, CDS1, CEACAM1, CEACAM5, CEACAM6, CEBPB, CEBPD, CELSR2, CELSR3, CEP126, CEP164, CEP170, CEP19, CEP250, CEP295NL, CEP70, CFAP144, CFAP210, CFAP221, CFAP299, CFAP300, CFAP46, CFAP54, CFAP68, CGNL1, CHAC1, CHCHD3, CHFR, CHIC2, CHMP2B, CHMP4B, CHMP4C, CHMP5, CHP2, CHPT1, CHRND, CHST12, CHST9, CHUK, CIITA, CIMAP1B, CIMAP3, CIMIP1, CIMIP5, CIRSR, CISD1, CKAP5, CLCA2, CLCA4, CLCN6, CLEC16A, CLEC2B, CLEC4E, CLIC1, CLIC6, CLIP4, CLK3, CMPK1, CMTM6, CNFN, CNN3, CNTN2, COBL, COBLL1, COG2, COG4, COL13A1, COL16A1, COL20A1, COL22A1, COL5A1, COL5A3, COL7A1, COL9A2, COLGALT1, COMMD6, COPA, COPS4, COQ8A, COX6C, COXFA4, COXFA4L3, CPM, CPSF3, CPT1C, CPVL, CREB3, CREB3L1, CREB3L2, CREM, CRISP3, CRNKL1, CROCC, CRYAB, CSMD2, CSNK1A1, CSNK1G3, CSRNP1, CSTA, CTC1, CTNNAL1, CTNNB1, CTSA, CTSC, CTSH, CUL7, CUL9, CWF19L1, CXADR, CXCL1, CXCL10, CXCL11, CXCL17, CXCL2, CXCL6, CXCL8, CXCR1, CXCR2, CYB5R4, CYP27A1, D2HGDH, DAP, DAP3, DAPK1, DAPP1, DBI, DCAF12, DCAKD, DCSTAMP, DCXR, DDAH1, DDHD1, DDIT3, DENND1B, DENND1C, DENND2D, DENND4B, DENND4C, DEPDC5, DERL1, DERL2, DESI2, DHDDS, DHX38, DIAPH2, DIDO1, DIP2A, DIS3L2, DLG4, DLK1, DMAC1, DMAP1, DMXL2, DNAAF9, DNAH1, DNAH12, DNAH2, DNAI4, DNAI7, DNAJB1, DNAJC19, DNHD1, DNMT3A, DOCK10, DOCK11, DOCK2, DOCK3, DOCK6, DOCK7, DOCK8, DOCK9, DOP1A, DPYSL2, DPYSL3, DRC10, DRC3, DSG2, DST, DSTN, DTHD1, DTNA, DUOX1, DYDC2, DYNC1H1, DYNC2I1, DYNLL1, DYNLT1, DZIP1L, EBAG9, ECHDC2, ECI1, ECM1, ECRG4, EDF1, EEA1, EFCAB10, EFCAB12, EFHC1, EFTUD2, EGR3, EHBP1L1, EHF, EHMT1, EIF1AD, EIF1AX, EIF3B, EIF3D, EIF3H, EIF4E3, EIF4ENIF1, ELAC2, ELF1, ELF3, ELK4, ELL2, ELOB, EMC1, EMC10, EMC7, EMILIN2, EML4, EMP1, ENPP5, EPB41L4B, EPB41L5, EPCAM, EPG5, EPHB2, EPSTI1, ERGIC2, ERH, ERI2, ERICH1, ERICH2, ERO1A, ERRFI1, ESCO1, ESD, ESRP1, ESYT1, ETFRF1, ETS2, EVC2, EVL, EXPH5, EYA1, EZR, F3, FABP4, FAM107A, FAM107B, FAM110A, FAM114A1, FAM120A, FAM193A, FAM216B, FAM32A, FAM53B, FAM81B, FAM89A, FAM89B, FAM8A1, FANCL, FAT3, FBN3, FBXO28, FBXO34, FCGR3B, FFAR2, FFAR4, FGD2, FGD5, FGFBP1, FGFR1, FGL2, FHAD1, FHL1, FHOD1, FIG4, FKBP5, FLACC1, FLI1, FLNA, FLNC, FLOT1, FLT4, FMNL2, FMNL3, FMR1, FN1, FOS, FOXA1, FOXC1, FOXN2, FOXN3, FPR1, FPR3, FRMD4A, FRMD4B, FRS2, FRY, FTSJ3, FUS, G0S2, GAA, GADD45B, GAK, GALNT3, GALNT5, GANC, GAPDH, GAREM1, GAS2L3, GATAD2B, GATM, GCH1, GCLM, GCNT3, GDE1, GFPT1, GGA2, GGA3, GLDN, GLT1D1, GLT8D1, GLTP, GM2A, GMIP, GMNN, GNAO1, GNG10, GNG12, GNG5, GNPNAT1, GOLGA3, GOLM2, GOLPH3, GOLPH3L, GOLT1B, GORASP2, GPCPD1, GPD2, GPI, GPNMB, GPR137B, GPR160, GPR183, GPRIN3, GPX8, GRAMD1B, GRIK3, GRIN2B, GRIP2, GRM4, GRN, GSAP, GSKIP, GSPT1, GSTA1, GSTA3, GSTZ1, GTF2A1, GTF2A2, GTF2F2, GTF2H5, GTPBP8, GUCD1, H1-0, H1-2, H2AC11, H2AC21, H2AC6, H2BC12, H2BC21, H2BC4, H2BC5, H2BC8, H3-3B, H4C5, HBP1, HCAR2, HCAR3, HCFC1R1, HCLS1, HCN4, HDLBP, HEATR5B, HEBP1, HEMK1, HEPACAM2, HERC1, HEXA, HEY1, HIC2, HINT1, HINT3, HIVEP3, HK2, HLA-DMA, HLA-DQA1, HLA-DQB1, HLA-DRA, HLA-DRB1, HMCN2, HMGA1, HMGB3, HMGCS1, HMGN2, HNF4G, HNRNPA3, HNRNPF, HOMER2, HOOK1, HOPX, HOXB3, HPGD, HS1BP3, HSBP1, HSBP1L1, HSF2, HSPB8, HSPBAP1, HSPG2, HTATIP2, HTN1, HTN3, HTT, HUWE1, ICA1, IDI1, IDO1, IER2, IFFO1, IFI27, IFIH1, IFIT1, IFIT2, IFIT3, IFIT5, IFITM1, IFITM2, IFITM3, IFNAR1, IFNGR2, IFT140, IFT25, IFT56, IFT57, IFT70A, IFTAP, IGFBP5, IGSF6, IKBIP, IKBKB, IKBKE, IL10RA, IL1B, IL1R1, IL1RN, IL4R, IL5RA, ILF3, IMPA2, INHBA, INPP4A, INPP5B, INPPL1, INTS1, IPO11, IRAK2, IRF2, IRF7, ISG15, ISOC2, ITGA11, ITGAL, ITGAX, ITGB1, ITPR1, ITPR2, ITSN1, JAML, JUNB, JUND, KANSL3, KATNA1, KCMF1, KCNA2, KCNAB2, KCNC1, KCNC4, KCNH8, KCNIP3, KCNMA1, KCNQ3, KCTD1, KCTD17, KDELR2, KDM2B, KDM4B, KDM7A, KDSR, KIAA0040, KIAA1143, KIAA1217, KIAA1549L, KIAA1755, KIAA2012, KIDINS220, KIF1A, KIF21A, KIF5B, KLC1, KLF3, KLF5, KLF6, KLF8, KLHDC10, KLHL24, KLHL29, KLHL3, KLHL6, KLK13, KMO, KMT2A, KMT2D, KRAS, KRCC1, KRT13, KRT17, KRT18, KRT19, KRT23, KRT4, KRT6A, KRT8, KRT80, KSR1, KSR2, KYAT3, KYNU, LACTB2, LAMA1, LAMB1, LAMB2, LAMTOR5, LCA5, LCA5L, LCN2, LDHA, LDLRAD1, LENG8, LEPROT, LETM1, LGALS3BP, LIG1, LILRB3, LIMD1, LIMS1, LIMS2, LIPA, LLPH, LMBR1L, LMNTD1, LMO7, LNPEP, LOXHD1, LPAR3, LPCAT2, LPL, LPXN, LRATD2, LRIG3, LRP1, LRP10, LRRC8A, LRRC8C, LRRIQ1, LRRK1, LSAMP, LSM3, LTA4H, LTBP3, LUC7L, LYN, LYPD3, LYRM1, LYSMD2, LZTFL1, MACF1, MAFF, MAL, MAL2, MAML3, MAN1A2, MAN2A1, MAN2B2, MAOA, MAP3K13, MAP7, MAP9, MARCHF5, MARCKS, MARCO, MAU2, MAVS, MBD2, MCCC2, MCF2L, MCUR1, MDFIC, MDGA1, MDN1, MEAF6, MED12, MED28, MEGF8, METTL9, MFF, MFGE8, MGA, MGAT1, MGAT5, MGP, MGRN1, MGST3, MIA2, MICAL2, MICOS10, MIDN, MIEN1, MIMS2, MINK1, MIPOL1, MKNK1, MLKL, MLYCD, MME, MMP8, MNDA, MNS1, MOB3B, MOB3C, MOCS2, MORF4L2, MORN2, MPC1, MPEG1, MRC1, MROH1, MRPL18, MRPS10, MRPS18C, MRPS35, MRPS5, MS4A14, MS4A7, MS4A8, MSL2, MSMB, MSMO1, MSR1, MT1H, MT2A, MTCH1, MTCL2, MTHFR, MTIF3, MTMR2, MTUS1, MUC12, MUC3A, MUC5AC, MXD1, MXRA7, MYCBP, MYH3, MYH6, MYH7B, MYLK, MYO15A, MYO15B, MYO1B, MYO1F, MYO1G, MYO5A, MYO5C, MYO7A, MYO7B, MYO9B, MYOF, MYT1L, N4BP2L2, NACC2, NADSYN1, NAMPT, NAT10, NBN, NCK2, NCKAP1, NCKAP1L, NDC1, NDFIP2, NDRG2, NDRG4, NDUFB3, NDUFS1, NDUFS8, NEBL, NEDD4L, NEIL3, NEK6, NES, NET1, NFASC, NFIA, NFIB, NFIL3, NHERF2, NHSL3, NIBAN1, NINJ1, NISCH, NKTR, NKX3-1, NLRC5, NLRP1, NME5, NME7, NMI, NOB1, NOP10, NOTCH1, NOTCH2, NOVA2, NOX5, NPC1, NPC1L1, NPHP4, NPIPB11, NR1D2, NR2F6, NRARP, NRBF2, NRDE2, NRF1, NRIP3, NRXN2, NSUN7, NT5C3A, NUCB1, NUDCD3, NUDT12, NUDT4, NUMBL, NUP188, NUP210, NUP214, NXF1, NXF3, OAS1, OBSCN, ODAM, ODF2, ODF2L, OGDH, OGT, OLR1, OMG, OPTN, OR2B11, ORC5, OSBP, OSBPL8, OSGIN2, OSM, OSMR, OTOF, OTOG, OTUD5, OVCH1, OXTR, P2RX4, P2RX7, P2RY12, P2RY14, PABIR1, PABPC3, PABPC4, PAG1, PAICS, PAIP1, PAK1, PAN2, PAPSS2, PARD3, PARD6B, PARP1, PARVA, PARVG, PAX5, PAX9, PAXIP1, PC, PCBP1, PCGF5, PCNP, PCNX2, PCNX3, PCSK7, PDCD11, PDE1B, PDE4DIP, PDHX, PDIA4, PDLIM5, PDPR, PDXDC1, PECAM1, PELI1, PELP1, PERP, PEX26, PFKFB2, PFN2, PGRMC2, PHACTR2, PHACTR4, PHAF1, PHAX, PHC2, PHLDB1, PHYHD1, PHYKPL, PI3, PI4KA, PI4KB, PIAS2, PIGG, PIGR, PIH1D2, PIK3CG, PIP, PITX1, PKD2L1, PKIB, PKN2, PKP2, PLAGL1, PLCB2, PLCG1, PLD3, PLEC, PLEKHG5, PLEKHS1, PLIN2, PLIN3, PLK2, PLS3, PLSCR1, PLXNA1, PLXNA3, PLXNA4, PLXNC1, PLXND1, PMAIP1, PNO1, PNPLA7, PNPLA8, PNRC1, POF1B, POLE2, POLR2H, POLR2I, POLR3GL, POM121C, POP7, POU2F1, POU2F2, PPARG, PPARGC1B, PPCS, PPDPF, PPFIA4, PPHLN1, PPIB, PPID, PPIF, PPL, PPM1M, PPP1CB, PPP1R12B, PPP1R13L, PPP4R1, PPTC7, PRB3, PRB4, PRDM4, PRDX2, PRDX5, PRELID1, PRKAA2, PRKCB, PRKRIP1, PRMT7, PROK2, PRR12, PRR15, PSAP, PSIP1, PSMB8, PSMD3, PSMD7, PSME4, PSPC1, PTEN, PTGFR, PTGS2, PTMA, PTPRM, PTPRO, PTPRS, PTPRT, PTRHD1, PTTG1IP, PXDN, PYGB, QPCT, QSOX1, RAB11FIP1, RAB1A, RAB21, RAB25, RAB27A, RAB27B, RAB33B, RAB34, RAB37, RAB5A, RAB5C, RAB6A, RABL3, RAD54L2, RALA, RALGAPA1, RANBP2, RANBP9, RAP1A, RAP2A, RAP2C, RAPGEF3, RARB, RARRES1, RASAL2, RASEF, RASSF4, RASSF9, RB1CC1, RBAK, RBBP8, RBBP9, RBFOX2, RBM18, RBM26, RBM5, RELCH, REPS2, RFK, RGL3, RGS1, RGS12, RGS17, RGS18, RGS2, RGS3, RIF1, RIMS1, RIOK2, RIOK3, RIPK4, RIPOR2, RMDN3, RNASE7, RND3, RNF11, RNF138, RNF141, RNF19B, RNF213, RNF26, RNF32, RO60, ROPN1L, RP1, RPL13A, RPL24, RPL26, RPL28, RPL30, RPL31, RPL32, RPL35A, RPL36AL, RPL37, RPL7A, RPL8, RPLP2, RPS13, RPS14, RPS15A, RPS18, RPS23, RPS25, RPS27, RPS27L, RPS4X, RPS8, RPS9, RPTN, RPTOR, RRAGA, RRP12, RRP8, RSAD2, RSBN1, RSBN1L, RSRC1, RUBCN, RUFY4, RUNX1T1, RXFP2, RYR1, S100A12, S100A14, S100A8, S100A9, S100P, SACK1D, SAMD9, SAMHD1, SAMSN1, SAR1A, SAT1, SBDS, SCAF1, SCARB1, SCD, SCEL, SCGB1A1, SCLT1, SCLY, SCMH1, SCN2B, SCN8A, SCNN1A, SCUBE3, SDC3, SDHD, SEC11A, SEC11C, SEC14L1, SEC24A, SEC62, SECTM1, SEL1L, SELENBP1, SELENOK, SELENOW, SELL, SELPLG, SENP6, SEPHS2, SEPTIN10, SEPTIN6, SERP1, SERPINB1, SERPINB11, SERPINB2, SERPINB3, SERPINB5, SERPINB6, SERPING1, SF3B6, SFI1, SFMBT2, SFTPA2, SFXN3, SGO1, SGTB, SH2D3A, SH2D4A, SH3BGRL2, SH3D19, SH3GLB1, SH3RF1, SHOC2, SHPRH, SIAH2, SIDT2, SIGLEC1, SIGLEC5, SIKE1, SIN3B, SINHCAF, SIRAL1, SIRPB1, SIX4, SKAP2, SKI, SLAIN2, SLAMF7, SLC11A1, SLC12A3, SLC12A5, SLC12A9, SLC15A3, SLC17A7, SLC19A3, SLC22A4, SLC22A5, SLC22A8, SLC23A2, SLC24A4, SLC26A9, SLC27A2, SLC29A3, SLC30A1, SLC35B1, SLC35E3, SLC37A2, SLC39A10, SLC39A11, SLC40A1, SLC44A4, SLC47A1, SLC4A8, SLC5A6, SLC6A12, SLC7A2, SLC7A7, SLC8B1, SLC9A6, SLC9A8, SLCO2B1, SLFN11, SLIT1, SLIT3, SLITRK6, SLPI, SMAGP, SMARCAD1, SMCHD1, SMDT1, SMG6, SMIM14, SMIM15, SMIM19, SMIM20, SMIM30, SMIM31, SMR3B, SNAP23, SNF8, SNUPN, SNX1, SNX10, SNX30, SNX4, SOAT1, SOCS3, SON, SORBS3, SOWAHC, SOX2, SPAG1, SPAG16, SPATA13, SPATA18, SPECC1, SPEG, SPG7, SPINK5, SPN, SPOP, SPP1, SPRR1B, SPRR2A, SPRR2D, SPRR2G, SPRR3, SPTAN1, SPTBN4, SPTSSA, SRI, SRP54, SRPK1, SRPRB, SRRM2, SRRM4, SRSF8, SS18L1, SSB, SSBP4, SSH2, ST13, ST3GAL1, ST3GAL3, ST3GAL5, ST7, ST8SIA4, ST8SIA5, STAC, STARD10, STARD9, STAT1, STAT5A, STAT6, STATH, STAU2, STEAP1, STEAP4, STIM1, STK17B, STK38L, STMN1, STMND1, STOX1, STS, STX4, STXBP6, SUCLG1, SUFU, SUGP2, SULT1B1, SUMO2, SUN1, SUSD4, SVIL, SVIP, SYAP1, SYMPK, SYN3, SYNE3, SYNJ2, SYPL1, SYTL2, SYTL4, SZT2, TACC2, TACSTD2, TAF13, TAF7, TAGAP, TANC2, TANK, TARS2, TASL, TAX1BP1, TBC1D13, TBC1D17, TBC1D2B, TBC1D4, TBP, TCEA1, TCEA3, TCEAL4, TCF4, TCN1, TCP1, TCP11L2, TENM4, TENT5C, TEP1, TES, TET3, TEX26, TFDP1, TFRC, TGFBI, TGOLN2, THADA, THBS1, THRB, THSD4, TIAM1, TIFA, TIMP1, TIMP2, TJAP1, TLE1, TLN2, TLR1, TM4SF1, TMC8, TMED2, TMED5, TMEM106A, TMEM123, TMEM126A, TMEM131, TMEM143, TMEM154, TMEM167B, TMEM18, TMEM184C, TMEM212, TMEM231, TMEM232, TMEM248, TMEM273, TMEM40, TMEM60, TMEM63A, TMEM69, TMEM71, TMEM8B, TMEM94, TMEM98, TMF1, TMOD2, TMPRSS11D, TMTC2, TMX1, TMX2, TMX4, TNFAIP2, TNFAIP6, TNFRSF13C, TNFRSF19, TNFRSF21, TNFSF10, TNFSF12, TNFSF13B, TNK2, TNS1, TNS3, TOB1, TOB2, TOGARAM2, TOM1L1, TOMM20, TOP2B, TOX3, TP53BP1, TP53I11, TP53INP2, TPD52L2, TPPP3, TPRG1L, TRAK1, TRAPPC11, TRAPPC9, TREML2, TRHDE, TRIM14, TRIM2, TRIM37, TRIM5, TRIM52, TRIM56, TRIM66, TRIO, TRIQK, TRMT10C, TRMT112, TRNP1, TRPV3, TRRAP, TSC2, TSPAN14, TSPAN6, TSPOAP1, TSPYL1, TSPYL2, TTBK1, TTC17, TTC19, TTC28, TTC7A, TTC7B, TTC9, TTF2, TTL, TTLL3, TTN, TUBB4B, TUT4, TXN, TYW3, U2AF2, UAP1, UBA7, UBE2A, UBE2B, UBE2D1, UBE2D2, UBE2E3, UBE2G2, UBE2J1, UBE2N, UBE4A, UBLCP1, UBTD2, UBXN11, UCHL5, UCK1, UCP2, UEVLD, UFC1, UFM1, UGDH, UGGT1, UHMK1, UNC13A, UNC80, UPF3A, UPK1B, UQCR11, UQCRB, UQCRC2, USH1C, USP1, USP16, USP36, USP46, USP53, VAMP8, VCF1, VCF2, VIM, VMA12, VPS13B, VPS13D, VPS26C, VPS4B, VPS8, VSIG4, VTI1B, VWA8, WARS2, WASL, WDFY4, WDR11, WDR26, WDR45B, WDR48, WDR7, WDR82, WFDC2, WIPI1, WTAP, WWTR1, XBP1, XDH, XPNPEP3, XYLB, YBX3, YEATS4, YES1, YIPF1, YOD1, YPEL5, YTHDF1, YTHDF2, YWHAE, YWHAH, ZAP70, ZBBX, ZBED11, ZBTB18, ZBTB6, ZCCHC10, ZCRB1, ZFHX4, ZFP36, ZFP36L1, ZFYVE26, ZKSCAN1, ZMAT1, ZMAT2, ZMYND15, ZNF138, ZNF26, ZNF260, ZNF316, ZNF331, ZNF333, ZNF33B, ZNF404, ZNF462, ZNF480, ZNF528, ZNF589, ZNF692, ZNF703, ZNF736, ZNF750, ZNF76, ZNF770, ZNF891, ZNF91, ZNF92, ZPR1, ZSWIM6, ZZEF1
Column: mmc3.xlsx-S3A-Table_S3A_DEGs_comparing_SARS2_to_Healthy
Caption: Table S3. DEGs in BALF of COVID-19 and CAP Patients Comparing to Healthy Controls, Related to Figure 1DEGs identified by comparing SARS2 to Healthy (Table S3A), Virus-like CAP to Healthy (Table S3B), and Non-viral CAP to Healthy (Table S3C) were presented. An adjusted p value (q-value < 0.05) and fold change (FC) ratio (|log2FC| ≥ 2) were used to determine the DEGs

Genes (355): ABCA12, ABCA9, ACADVL, ACO1, ACP1, ACP3, ADA2, ADAMTS7, ADAMTSL4, AFF2, AGPS, AHNAK, AJUBA, AKAP11, AKTIP, ALG13, ALOX5, ALPK3, ALPL, APOC1, ARGLU1, ARHGAP31, ARL6IP5, ARRB1, ATN1, ATP10B, AZIN1, B4GALT1, BDH1, BLTP2, BSN, BTK, C19orf53, C8B, C9, CALCOCO1, CANX, CATSPERG, CCDC71L, CCDC88A, CCL3, CCL3L1, CCL4, CCNT2, CD163, CD276, CD33, CEACAM1, CEACAM6, CEP295NL, CEP350, CGNL1, CHPT1, CHRDL1, CIITA, CKAP5, COLEC12, COLGALT1, COXFA4L3, CREB3L2, CREM, CSGALNACT1, CXCL16, CXCL8, CYP27A1, D2HGDH, DAB2, DAPK1, DCUN1D3, DDHD1, DDX17, DDX5, DENND1C, DENND4B, DENND4C, DMXL2, DNAH1, DNAJB1, DOCK11, DOCK2, DOCK8, DOK2, DOK6, DPPA4, DRC3, DST, DZIP1L, EGR2, EHBP1L1, EHF, EML4, EPHB2, ERP29, ESYT1, ETV1, EVL, FABP4, FAXDC2, FBLN5, FGD2, FGD5, FGFR2, FHOD1, FIG4, FMNL2, FMNL3, FN1, FOS, FRYL, FXYD5, G0S2, GABBR2, GAGE12J, GAGE13, GAPDH, GBE1, GCH1, GGA2, GLDN, GM2A, GPCPD1, GPNMB, GPRIN3, GRAMD1A, GRIA4, GRN, GSTO1, HEATR5B, HELZ, HERC1, HEXA, HGFAC, HLA-DQA1, HLA-DQB1, HLA-DRA, HLA-DRB1, HOXB3, HUNK, IDO1, IFI6, IFITM2, IFITM3, IFT140, IL17RA, IL1B, IL1RN, IL4R, ILF3, INPP4A, INPPL1, ISG15, ISOC2, ITGAL, ITGAX, ITGB2, ITPR2, JAML, JUNB, KCNA3, KCNK10, KCTD17, KIF1C, KLF8, KMO, LCT, LENG8, LEPROT, LGALS1, LGALS3BP, LIMCH1, LMBR1L, LPAR2, LPCAT2, LPL, LRP1, LTA4H, LTBP3, LUC7L3, LYZ, MAN2A1, MAOA, MAPK7, MARCKS, MAU2, MEF2A, MINK1, MITF, MLLT3, MME, MMP14, MRC1, MS4A14, MS4A7, MSN, MSR1, MTCL2, MXD1, MYO1B, MYO1F, NAMPT, NCF2, NDRG2, NEBL, NECTIN2, NINJ1, NKTR, NKX3-1, NLRP1, NPC1, NPIPB11, NPNT, NRIP1, NXF3, OLR1, OSBPL6, OXA1L, PA2G4, PARD3, PARD6B, PARVG, PCDHB1, PECAM1, PI3, PI4KA, PIAS2, PIM3, PKN2, PLCB2, PLCG2, PLD4, PLIN1, PLIN2, PLXNC1, PNISR, PNPLA6, PNRC1, POM121C, PPARG, PPM1M, PRDX2, PROK2, PRRC2C, PSAP, PSPC1, PTPN18, PYCARD, QSOX1, RAB12, RAB13, RALGAPA1, RANBP2, RASGRP2, RBM12, RBM25, RC3H2, RELN, RGS2, RHOC, RIMS1, RIPOR2, RNF150, RNF213, RPL30, RRBP1, S100A4, S100A8, S100A9, SAMHD1, SASH3, SCD, SERPINB6, SERPING1, SETD3, SETD5, SFMBT2, SFTPA2, SGTB, SHROOM3, SHTN1, SIDT2, SIGLEC1, SIN3B, SLC11A1, SLC12A6, SLC19A3, SLC26A4, SLC34A2, SLC38A5, SLC4A4, SLCO2B1, SLCO5A1, SLFN11, SNTB1, SOCS3, SOD2, SON, SPCS1, SPN, SPTBN1, SRRM2, STATH, SVIL, SYTL2, TACSTD2, TBC1D17, TCF4, TFRC, TGOLN2, THSD7B, TIAM1, TIMP2, TJP2, TMC8, TMEM106A, TMEM131, TMEM131L, TMEM154, TMEM273, TMEM63B, TMTC2, TMX4, TNFAIP6, TNNC2, TNNI3, TPD52L2, TPP2, TPRG1, TRHDE, TRIM52, TRPM3, TSPOAP1, TSR2, TTC17, UBXN11, VASH1, VIM, VMP1, VPS29, VSIG4, WDR11, WDR7, XKR4, ZEB2, ZFC3H1, ZFP36, ZFYVE26, ZFYVE27, ZMAT1, ZNF207, ZNF217, ZNF638, ZNF75D, ZNFX1, ZSWIM5, ZXDC
Column: mmc3.xlsx-S3B-Table_S3B_DEGs_comparing_Virus-like_CAP_to_Healthy

Genes (336): AAK1, ABLIM1, ACADVL, ACAP2, ADA2, AFF2, AGPS, AHNAK, AKAP11, ALDH2, ALPL, ANPEP, AQP9, ARFGEF3, ARGLU1, ARHGAP31, ARMC9, ARRB1, ASAH2, ASB13, ASL, ATP5F1B, ATP6V1A, ATP6V1E1, BACE1, BACH2, BASP1, BDH1, BLTP1, BLTP2, BPIFB1, BTBD9, CACNB4, CANX, CASC3, CATSPERG, CCDC32, CCDC8, CCDC88A, CCL3, CCL3L1, CCL4, CD163, CD33, CD74, CEP170, CEP350, CES1, CFAP54, CFL1, CGNL1, CHRDL1, CIITA, CKAP5, CLEC4E, COLEC12, COLGALT1, COX5B, CPT1C, CREB3L2, CRYBG1, CSF3R, CXCL8, DAB2, DAPK1, DBT, DCAKD, DCSTAMP, DDX17, DDX46, DDX5, DENND1C, DENND4B, DHRS3, DLK1, DMXL2, DOCK10, DOCK2, DOK6, DONSON, DYSF, EIF2AK2, EIF2S2, EIF3A, EML4, ENO1, ESYT1, ETV1, FABP4, FAXC, FAXDC2, FCGR3B, FGD2, FKBP15, FMNL2, FN1, FOS, FPR1, FSD1, G0S2, GAA, GABRB2, GAGE12J, GAGE13, GAPDH, GGA2, GLRX, GM2A, GPCPD1, GPNMB, GPR85, GPRC5A, GPRIN3, GRK3, GRN, GSTO1, H2AZ2, H3-3A, HEATR5B, HELZ, HERC1, HEXA, HIF3A, HK2, HLA-DQA1, HLA-DQB1, HLA-DRA, HLA-DRB1, HOXB3, HP1BP3, HSP90AB1, HSP90B1, IFITM2, IFITM3, IFT140, IL1B, IL1R2, IL1RN, IL4, IL4R, INPP4A, INPPL1, INSR, ISOC2, ITGAL, JUNB, KCNA3, KCNK10, KLC1, KMO, KRT8, KRTAP10-11, LASP1NB, LENG8, LEPROT, LGALS1, LMAN1, LMNB2, LPCAT2, LPL, LRFN1, LRP2, LTA4H, LTBP3, LUC7L3, LYZ, MATCAP1, MAU2, MEF2A, MGA, MGST3, MINK1, MLLT3, MME, MOBP, MOV10, MRC1, MS4A14, MS4A7, MSR1, MXD1, NCKAP1L, NCOA1, NEB, NEBL, NECTIN2, NEDD4L, NFIA, NIBAN1, NINJ1, NKTR, NKX3-1, NLRP11, NPC1, NUPR1, NXF3, OAS2, OLR1, PA2G4, PARP14, PARP4, PATJ, PAX6, PCM1, PDCD6IP, PDE1A, PECAM1, PHACTR1, PI3, PIAS1, PLCG2, PLEK, PLXDC2, PNRC1, POM121C, PPARG, PPFIA1, PPIC, PPIF, PPT1, PRKCB, PROK2, PRPF38B, PRPF8, PRRC2C, PSAP, PSPC1, PTGS2, PTPN3, QSOX1, RALGAPA1, RANBP2, RBM12, RBM25, RBM4B, RC3H2, REEP5, RELCH, RELN, RGS2, RHOC, RIMS1, RIPOR2, RNF169, RNF213, RPL30, RPS9, RRBP1, RXFP2, S100A12, S100A4, S100A8, S100A9, SAMHD1, SCAF1, SCD, SEC11A, SEC14L1, SERPINB6, SERPING1, SETD3, SF3B1, SFMBT2, SHTN1, SIDT2, SIN3B, SIRPB1, SKOR2, SLC11A1, SLC19A3, SLC25A37, SLC38A5, SLCO2B1, SMAD5, SMC1A, SNTB1, SNX2, SOCS3, SOD2, SON, SPN, SPRR3, SPTBN1, SRP72, SRRM2, SRSF2, SRSF3, ST6GAL1, ST8SIA3, STARD7, STEAP4, STX18, SVIL, SYNPO2L, SYT8, SYTL2, TACC2, TASOR2, TBC1D5, TCF4, TET3, TFG, TFRC, TGOLN2, THRAP3, TIAM1, TIMP2, TMEM131, TMEM143, TMEM154, TMTC2, TNFSF12, TPRG1, TRHDE, TRIM14, TRIM22, TRIM66, TTC17, TTC19, U2SURP, UBA7, VIM, VMP1, VPS29, VSIG4, WDR11, WFDC2, ZFP36, ZFYVE27, ZNF106, ZNF207, ZNF217, ZNF589, ZNF605, ZNF75D, ZNFX1
Column: mmc3.xlsx-S3C-Table_S3B_DEGs_comparing_Non-viral_CAP_to_Healthy

Paper: PMC7196896
